Gene lists read by software from the paper's tables and supplementary files (Rummagene). Names were converted to human gene symbols, whatever the organism studied; row order is not kept.

Genes (100): DNAAF9 PPP1R3C PLA2G3 MGP RADIL MACC1 BCHE EPHA5 SMOX PCDH9 NOTUM NAT2 AKR1C2 ATOH1 BEX1 EMILIN3 PTPRZ1 NOVA1 ASPHD1 CCBE1 CLCA1 COL10A1 NEXMIF SCN3B PLAAT5 PSD SLC9A9 SPARCL1 PTPRN MFAP5 DLG2 NACAD NECAB1 SIM2 CRLF1 CPEB1 HSPB7 OTX1 MEIS1 FER1L6 KLC3 C5orf46 CLIP4 TPSG1 HEPACAM2 CIMAP2 OXTR REEP2 PIGR VIP CNN1 CMBL GABRD TNNT1 ADAMTSL3 FABP4 LGALS4 ZNF835 NEURL1 ZBTB7C DACT3 B4GALNT2 GRP GLDN AOC3 RBPMS2 DTNA JPH2 SLC28A2 ADAM12 DPT MYOM1 RSPO1 HSPB6 ZDHHC15 ADH1C CHRNA3 B3GNT6 LVRN MSRB3 HSPB8 RNF112 TNS1 NXPE1 REP15 ADH6 SGCA HAND1 MFAP2 TUB GOLGA7B PCDH10 NRG1 AKR1B10 JPH4 PCSK5 SFRP4 LMO3 SPP1 THBS4
Column: MGG3-8-e1255-s001.xlsx-gene-gene
Caption: 159 CNVs, 5 DMGs, and 6 TFs that were significantly correlated with prognosis (Table **S1**)  Table S1  Click here for additional data file

Genes (125): ZRANB2 SLC44A5 TRABD2B ASB17 LRRC42 KTI12 ADGRL4 TNNI3K MAGOH SSBP3 AGBL4 SLC1A7 ZYG11A LRRC53 DNAJB4 IFT25 HMGCL GLIS1 PARS2 PRPF38A BEND5 LDLRAD1 TMEM61 RABGGTB TNFRSF1B TTLL7 DHCR24 TACSTD2 DMRTA2 FAM151A SCP2 CZIB EPS15 DIRAS3 SRSF11 KIAA2013 ZZZ3 CLCN6 ID3 DAB1 ELAVL4 ACADM SPATA6 PITHD1 FPGT RNF11 MYSM1 DMRTB1 ST6GALNAC3 LRP8 TCEA3 COA7 FUBP1 MRPL37 ST6GALNAC5 GALE MSH4 MIGA1 RAB3B AK5 PLOD1 IFI44 WLS NEXN E2F2 JUN NDC1 CC2D1B TXNDC12 ASAP3 GPX7 DEPDC1 YIPF1 SHISAL2A OSBPL9 DIO1 CPT2 GIPC2 TMEM59 BSND PODN ACOT11 PIGK TTC22 ERICH3 IFI44L TYW3 TCEANC2 ZYG11B TTC4 LYPLA2 ELOA NEGR1 LRRIQ3 CTH PRKACB NPPB LRRC40 NPPA SLC5A9 CDKN2C RPL11 ZFYVE9 OMA1 LRRC7 TTC39A ECHDC2 PTGFR MROH7 C1orf185 ANKRD13C USP33 CRYZ PTGER3 ADGRL2 NRDC PCSK9 BTF3L4 FAF1 LHX8 RPE65 CYB5R5 TUT4 ORC1 CDCP2
Column: MGG3-8-e1255-s001.xlsx-CNV-CNV_gene
Caption: 159 CNVs, 5 DMGs, and 6 TFs that were significantly correlated with prognosis (Table **S1**)  Table S1  Click here for additional data file

Genes (6): POU2F2 TBL1XR1 CTCF SIX5 ZEB1 RAD21
Column: MGG3-8-e1255-s001.xlsx-TF-TF
Caption: 159 CNVs, 5 DMGs, and 6 TFs that were significantly correlated with prognosis (Table **S1**)  Table S1  Click here for additional data file

Paper: PMC7336766
